Source: Rummagene, which extracts columns of genes from supplementary tables. Genes are given as human symbols even where the study used another organism, and not in the table's order.

Genes (128): GALNT12 EPS8L2 GIMAP7 CHGA GIMAP6 ZEB2 CD1D BCL2A1 CHGB PKP3 TRPV2 BAIAP2L1 TSPAN1 SPN KLK10 GIMAP8 RIPK4 SPINK1 PADI1 DSG3 CPA3 NCF4 CLDN4 EMP2 CLIC3 BAIAP2 SCML4 ZNF488 CD2 KLK7 PERP KCNAB2 GAB3 LILRB5 PHLDA2 FGFBP1 CAMSAP3 C6orf132 MAFF CFP C19orf33 FLI1 LPXN MYH14 TIPE2 CELF2 GPR65 CD84 GLIPR1 KRT8 CTRC SLAMF8 NECTIN4 CD36 NEURL3 POU2F2 LCP1 GPSM3 F3 GBP5 KRT16 PYGB IL17RE ABCC8 FCGR3B S100A16 PLEK MELTF GJB4 CCDC69 S100P CXCR6 TNS4 KRT7 CLTB MPEG1 DUSP4 SLC2A1 ARHGAP9 S100A6 CD226 KLK11 FCN1 PCDH1 TFEC MARCHF1 GIMAP1 KCNJ16 PSCA CYBB TMEM54 CAVIN2 SDC1 MCOLN2 ITGB4 TRIM29 JAML NMU SEMA3D CD3D ANO1 CD5L CAPN9 P2RY13 ART4 ALKAL2 SPIB CSF2RB PTGES AMN SACK1A FXYD3 PLPP2 TMEM273 ADA2 IGSF6 MBOAT2 STAB2 S100A14 ARHGEF6 DOCK11 KRT19 KRT15 BIN2 CLDN7 MUC5AC SPINT2 SCGN
Column: aging-13-202922-s003.xls-Sheet1-Supplementary_Table_2_Identification_of_the_RRDEGs_in_pancreatic_cancer
Caption: A total of 128 RRDEGs were identified (p < 0.05, Figure 2C, 2D and **Supplementary Table 2**)

Genes (51): KLK7 KRT8 KRT15 F3 S100P MAFF FGFBP1 PSCA SPINK1 MELTF PLPP2 MUC5AC ZNF488 ABCC8 KRT16 SDC1 C19orf33 SACK1A NECTIN4 KRT19 CHGB MYH14 KLK10 TRIM29 PTGES PCDH1 CHGA KRT7 GIMAP1 CLDN4 S100A14 GJB4 ITGB4 RIPK4 SCML4 BAIAP2L1 PKP3 S100A6 CELF2 TNS4 PHLDA2 C6orf132 S100A16 SLC2A1 PADI1 PERP DSG3 ANO1 TSPAN1 KLK11 IL17RE
Column: aging-13-202922-s005.xls-univariate_cox_analysis-Supplementary_Table_4_Univariate_Cox_regression_analysis_of_RRDEGs_in_training_group
Caption: the training group; 51 RRDEGs were identified that were significantly associated with overall survival (**Supplementary Table 4**)

Paper: PMC8148498
